Paper: PMC5600471
Source: Rummagene, which extracts columns of genes from supplementary tables. Genes are given as human symbols even where the study used another organism, and not in the table's order.

Column: v1.xml-Table_3-Gene
Genes (9): CYP11B2, CDK14, LDB3, SLCO1B1, ASB18, PTPRM, ADAM21, CYP19A1, ELMO1
